Source: Rummagene, which extracts columns of genes from supplementary tables. Genes are given as human symbols even where the study used another organism, and not in the table's order.

Genes (126): ACAD9 ATP5F1A ATP5F1B ATP5F1C ATP5F1D ATP5F1E ATP5IF1 ATP5MC1 ATP5MC2 ATP5MC3 ATP5ME ATP5MF ATP5MG ATP5MGL ATP5MJ ATP5MK ATP5PB ATP5PD ATP5PF ATP5PO ATPAF1 ATPAF2 BCS1L COA1 COA3 COA4 COA5 COA6 COA7 COX10 COX11 COX14 COX15 COX17 COX18 COX19 COX20 COX4I1 COX4I2 COX5A COX5B COX6A1 COX6A2 COX6B1 COX6B2 COX6C COX7A1 COX7A2 COX7A2L COX7B COX7B2 COX7C COX8A COX8C COXFA4 CYC1 ECSIT FOXRED1 NDUFA1 NDUFA10 NDUFA11 NDUFA12 NDUFA13 NDUFA2 NDUFA3 NDUFA5 NDUFA6 NDUFA7 NDUFA8 NDUFA9 NDUFAB1 NDUFAF1 NDUFAF2 NDUFAF3 NDUFAF4 NDUFAF5 NDUFAF6 NDUFAF7 NDUFB1 NDUFB10 NDUFB11 NDUFB2 NDUFB3 NDUFB4 NDUFB5 NDUFB6 NDUFB7 NDUFB8 NDUFB9 NDUFC1 NDUFC2 NDUFS1 NDUFS2 NDUFS3 NDUFS4 NDUFS5 NDUFS6 NDUFS7 NDUFS8 NDUFV1 NDUFV2 NDUFV3 NUBPL SCO1 SDHA SDHAF1 SDHAF2 SDHAF3 SDHAF4 SDHB SDHC SDHD SURF1 TIMMDC1 TMEM126B UQCC1 UQCC2 UQCC3 UQCR10 UQCR11 UQCRB UQCRC1 UQCRC2 UQCRFS1 UQCRH UQCRQ
Column: 13059_2021_2541_MOESM10_ESM.txt--ensembl_gene_id
Caption: and nuOXPHOS genes was taken from [8] and can be found in Additional File **10**  Additional File 10. OXPHOS gene names and IDs. The spreadsheet containing HGNC symbols and ENSEMBL gene IDs for mtOXPHOS and nuOXPHOS genes used in this study

Genes (139): ACAD9 ATP5F1A ATP5F1B ATP5F1C ATP5F1D ATP5F1E ATP5IF1 ATP5MC1 ATP5MC2 ATP5MC3 ATP5ME ATP5MF ATP5MG ATP5MGL ATP5MJ ATP5MK ATP5PB ATP5PD ATP5PF ATP5PO ATPAF1 ATPAF2 BCS1L COA1 COA3 COA4 COA5 COA6 COA7 COX10 COX11 COX14 COX15 COX17 COX18 COX19 COX20 COX4I1 COX4I2 COX5A COX5B COX6A1 COX6A2 COX6B1 COX6B2 COX6C COX7A1 COX7A2 COX7A2L COX7B COX7B2 COX7C COX8A COX8C COXFA4 CYC1 ECSIT FOXRED1 MT-ATP6 MT-ATP8 MT-CO1 MT-CO2 MT-CO3 MT-CYB MT-ND1 MT-ND2 MT-ND3 MT-ND4 MT-ND4L MT-ND5 MT-ND6 NDUFA1 NDUFA10 NDUFA11 NDUFA12 NDUFA13 NDUFA2 NDUFA3 NDUFA5 NDUFA6 NDUFA7 NDUFA8 NDUFA9 NDUFAB1 NDUFAF1 NDUFAF2 NDUFAF3 NDUFAF4 NDUFAF5 NDUFAF6 NDUFAF7 NDUFB1 NDUFB10 NDUFB11 NDUFB2 NDUFB3 NDUFB4 NDUFB5 NDUFB6 NDUFB7 NDUFB8 NDUFB9 NDUFC1 NDUFC2 NDUFS1 NDUFS2 NDUFS3 NDUFS4 NDUFS5 NDUFS6 NDUFS7 NDUFS8 NDUFV1 NDUFV2 NDUFV3 NUBPL SCO1 SDHA SDHAF1 SDHAF2 SDHAF3 SDHAF4 SDHB SDHC SDHD SURF1 TIMMDC1 TMEM126B UQCC1 UQCC2 UQCC3 UQCR10 UQCR11 UQCRB UQCRC1 UQCRC2 UQCRFS1 UQCRH UQCRQ
Column: 13059_2021_2541_MOESM10_ESM.txt--hgnc_symbol

Paper: PMC8638269
